Paper: PMC7536322
Source: Rummagene, which extracts columns of genes from supplementary tables. Genes are given as human symbols even where the study used another organism, and not in the table's order.

Column: fcell-08-567813.nxml--Positive_markers
Caption: CD54, and CD166 (Samsonraj et al., 2017) are also used considered as MSC markers (**Table 1**)  Cell surface positive and negative markers of human MSCs as derived from Samsonraj et al. (2017)CD45CD34CD14CD11CD79CD19HLA-DRCD40CD80LCD80CD86
Genes (8): ALCAM ANPEP CD44 ICAM1 ITGB1 MME NT5E THY1

Column: fcell-08-567813.nxml--Negative_markers
Genes (7): CD14 CD19 CD34 CD40 CD80 CD86 PTPRC
